Gene lists read by software from the paper's tables and supplementary files (Rummagene). Names were converted to human gene symbols, whatever the organism studied; row order is not kept.

Genes (23): ARHGEF15 C6 C12orf57 C3 F11 DIO2 UBA7 C2 F12 ENPP3 ACKR2 PLEKHM1 CENPX F9 MAB21L3 C5 F10 C9 C7 CD80 DIO3 NDUFA2 C4A
Column: 41598_2022_16471_MOESM5_ESM.xlsx-MolecularDevice-Wells
Caption: Supplementary Information 5

Paper: PMC9287426
